Paper: PMC9404375 (part 2 of 3)
Gene lists read by software from the paper's tables and supplementary files (Rummagene). Names were converted to human gene symbols, whatever the organism studied; row order is not kept.

Column: Table_3.XLS-Table_S2-Unnamed_84
Caption: modules were identified (Figures 2E,F). The eigengenes contained in each module was provided in **Supplementary Table 3**  Click here for additional data file
Genes (17): ADAR, AUTS2, BICDL1, CLN6, CXCL14, DCPH1, GMPR2, IGFBP4, IL18R1, JKAMP, LRP8, MIF, NSMAF, SLC35B3, SPCS2, TMEM208, ZNF414

Column: Table_3.XLS-Table_S2-Unnamed_85
Caption: modules were identified (Figures 2E,F). The eigengenes contained in each module was provided in **Supplementary Table 3**  Click here for additional data file
Genes (17): ABCF3, ABHD3, C1R, COPS5, CYB5B, DMXL2, FRMD4B, FRRS1, KMT2E, MEN1, NSDHL, RAPGEF3, SF1, SPNS2, STON1, TARDBP, UBA52

Column: Table_3.XLS-Table_S2-Unnamed_86
Caption: modules were identified (Figures 2E,F). The eigengenes contained in each module was provided in **Supplementary Table 3**  Click here for additional data file
Genes (17): ARHGAP29, ATP6V1F, DCTN6, FKBP14, FUOM, IGBP1, INSIG2, MMP16, MRPS24, NUP155, PDE4B, PER1, RGS20, RPTOR, SCUBE3, SNRPB, TNKS2

Column: Table_3.XLS-Table_S2-Unnamed_87
Caption: modules were identified (Figures 2E,F). The eigengenes contained in each module was provided in **Supplementary Table 3**  Click here for additional data file
Genes (17): ATP5MC3, CRABP2, DCAF17, DIXDC1, ERLEC1, GLS2, GTPBP3, HSPA5, MPPE1, MRPL47, MVB12A, NUDT18, OSCAR, PGM2L1, RRAGC, SLA, TLK1

Column: Table_3.XLS-Table_S2-Unnamed_88
Caption: modules were identified (Figures 2E,F). The eigengenes contained in each module was provided in **Supplementary Table 3**  Click here for additional data file
Genes (17): BRD4, CD93, CHAF1A, CXCR4, ENPP4, FIGN, HNRNPH1, HSP90AB1, LAMTOR3, PSPC1, RPP30, SERINC3, SIAE, SPTBN1, SYTL4, TFPT, TRAPPC8

Column: Table_3.XLS-Table_S2-Unnamed_89
Caption: modules were identified (Figures 2E,F). The eigengenes contained in each module was provided in **Supplementary Table 3**  Click here for additional data file
Genes (17): ADGRF5, ANAPC15, CDC23, DCAF7, EXPH5, GSR, NDUFA13, PDCD2L, PILRA, POLK, RPS3A, SLC25A44, SOX17, TAT, TGFA, WTAP, ZFX

Column: Table_3.XLS-Table_S2-Unnamed_90
Caption: modules were identified (Figures 2E,F). The eigengenes contained in each module was provided in **Supplementary Table 3**  Click here for additional data file
Genes (17): CFAP69, CPSF1, CUEDC1, FNBP1L, GPT, HECTD4, KIRREL1, NDUFA3, PAN3, PPP1R7, SESN3, SLC71A2, SMARCA1, STAT5A, STX2, TP53, TRIM16

Column: Table_3.XLS-Table_S2-Unnamed_91
Caption: modules were identified (Figures 2E,F). The eigengenes contained in each module was provided in **Supplementary Table 3**  Click here for additional data file
Genes (17): ABCB8, CALY, CHRNA3, DENND2A, DNAJA3, EHBP1L1, ELL2, ETNK1, MRTFA, PCSK4, PEX11B, POLR3F, POMC, ROPN1L, SOAT1, TLR2, WRAP53

Column: Table_3.XLS-Table_S2-Unnamed_92
Caption: modules were identified (Figures 2E,F). The eigengenes contained in each module was provided in **Supplementary Table 3**  Click here for additional data file
Genes (16): ALDH1A3, CRYGS, EED, EXOC7, GMCL1, HSD3B7, MYC, NFE2L3, NMNAT2, NTAN1, PARD6G, POLL, PRRG3, RAB37, SLC43A3, VPS52

Column: Table_3.XLS-Table_S2-Unnamed_93
Caption: modules were identified (Figures 2E,F). The eigengenes contained in each module was provided in **Supplementary Table 3**  Click here for additional data file
Genes (17): FAM43A, FBXW4, ICA1, KCNQ4, KDM3B, LPIN3, MRPS5, NDUFAF4, NXPE4, OLFML2A, POLDIP2, RAB40C, SLC12A9, SLC7A2, SPATA20, TENM4, TULP2

Column: Table_3.XLS-Table_S2-Unnamed_94
Caption: modules were identified (Figures 2E,F). The eigengenes contained in each module was provided in **Supplementary Table 3**  Click here for additional data file
Genes (16): CCDC6, EGLN3, ETNPPL, GLI4, HMG20B, ISLR, LRRC40, LYVE1, PLEKHA4, PPA2, PRDX6, REC8, SRRT, SUCO, TANC1, TNPO1

Column: Table_3.XLS-Table_S2-Unnamed_95
Caption: modules were identified (Figures 2E,F). The eigengenes contained in each module was provided in **Supplementary Table 3**  Click here for additional data file
Genes (16): ADAM17, ALG2, CCN5, EPHA2, FRMD4A, LAMA2, MRPL20, MRPL42, NGLY1, PAPSS2, PEX10, PWWP2A, SORT1, SPART, THAP1, UBXN6

Column: Table_3.XLS-Table_S2-Unnamed_96
Caption: modules were identified (Figures 2E,F). The eigengenes contained in each module was provided in **Supplementary Table 3**  Click here for additional data file
Genes (17): AGMAT, BCS1L, CAPN1, DNMBP, GCFC2, GNG11, HOOK3, HPCAL1, IMMT, KRT19, MMP28, PANK1, SDHB, SNRPD1, STX5, TLE6, TUT4

Column: Table_3.XLS-Table_S2-Unnamed_97
Caption: modules were identified (Figures 2E,F). The eigengenes contained in each module was provided in **Supplementary Table 3**  Click here for additional data file
Genes (17): ARID1B, ATMIN, CHPT1, EIF4E, GPR137C, HDDC2, INO80, KCNJ2, PEX5, PFKFB3, RFTN2, SEMA3C, SEPTIN6, SMARCAL1, TAL1, TLE2, ZC3H4

Column: Table_3.XLS-Table_S2-Unnamed_98
Caption: modules were identified (Figures 2E,F). The eigengenes contained in each module was provided in **Supplementary Table 3**  Click here for additional data file
Genes (17): CCDC146, CEMIP2, CREB3L1, HDLBP, NACA, PIP4P1, SCARA3, SCRIB, SINHCAF, SLC12A2, SMIM20, SPMIP6, SYCP3, TOLLIP, TSEN54, TXNDC16, ZRANB1

Column: Table_3.XLS-Table_S2-Unnamed_99
Caption: modules were identified (Figures 2E,F). The eigengenes contained in each module was provided in **Supplementary Table 3**  Click here for additional data file
Genes (17): ACAT2, AGAP3, APCDD1, BMPR2, BOD1L1, CHURC1, DHX15, ERBB3, ESYT1, GPD2, NDUFAF1, RCOR2, RNF149, TAX1BP3, UNC93B1, VPS35, ZNF512

Column: Table_3.XLS-Table_S2-Unnamed_100
Caption: modules were identified (Figures 2E,F). The eigengenes contained in each module was provided in **Supplementary Table 3**  Click here for additional data file
Genes (17): CCT4, CELA1, CMBL, CNTNAP3, CTBP1, GSTK1, HNRNPUL2, HS3ST3B1, KLHL4, KRT8, LIMK2, PIP4K2C, SLAMF7, SMYD4, TAF3, THOC2, TLN2

Column: Table_3.XLS-Table_S2-Unnamed_101
Caption: modules were identified (Figures 2E,F). The eigengenes contained in each module was provided in **Supplementary Table 3**  Click here for additional data file
Genes (17): AEBP2, AKAP14, BDH2, CCNB1IP1, CHID1, CYP20A1, FGFR1OP2, FGL2, FIS1, GIMAP7, HRC, LTBP3, NFIC, PLVAP, RRP1, SFI1, VASH2

Column: Table_3.XLS-Table_S2-Unnamed_102
Caption: modules were identified (Figures 2E,F). The eigengenes contained in each module was provided in **Supplementary Table 3**  Click here for additional data file
Genes (17): AFDN, AZI2, CALHM2, CCDC120, DDX1, FBXL6, FGD5, GAB2, MPHOSPH9, NEURL1, PBXIP1, SERPINB8, SLC22A23, SRSF6, TENT4B, TMEM181, TMEM80

Column: Table_3.XLS-Table_S2-Unnamed_103
Caption: modules were identified (Figures 2E,F). The eigengenes contained in each module was provided in **Supplementary Table 3**  Click here for additional data file
Genes (17): ANKMY2, CUTC, DIABLO, HDAC9, MARCHF7, MBIP, MCAM, PKP2, POLG, PPHLN1, SCIN, SHPRH, SLC38A1, SSR2, TOP2B, TTYH2, VTA1

Column: Table_3.XLS-Table_S2-Unnamed_104
Caption: modules were identified (Figures 2E,F). The eigengenes contained in each module was provided in **Supplementary Table 3**  Click here for additional data file
Genes (17): ASPSCR1, CD200R1L, CD99, CDKN2C, EDEM2, ETFBKMT, EXOC3, GK, MECOM, NT5C1A, POMT2, SLC6A6, TBCK, UBLCP1, USP49, VWA2, XRCC3

Column: Table_3.XLS-Table_S2-Unnamed_105
Caption: modules were identified (Figures 2E,F). The eigengenes contained in each module was provided in **Supplementary Table 3**  Click here for additional data file
Genes (17): ABCA9, ADRB1, COQ10B, DAB2IP, DDX6, GSTZ1, OVGP1, PARD3B, RB1CC1, SCN1B, SERP1, SLC16A6, TPCN1, TRAPPC12, TRAPPC5, ZC3HC1, ZNF24

Column: Table_3.XLS-Table_S2-Unnamed_106
Caption: modules were identified (Figures 2E,F). The eigengenes contained in each module was provided in **Supplementary Table 3**  Click here for additional data file
Genes (17): ALKBH3, CDC45, CNPY4, COPS7A, DPH3, FAAP24, FANCI, GALNT15, GINM1, ITM2B, LURAP1L, NLRP3, POFUT4, SH3GL1, TBC1D30, UQCR11, ZNF18

Column: Table_3.XLS-Table_S2-Unnamed_107
Caption: modules were identified (Figures 2E,F). The eigengenes contained in each module was provided in **Supplementary Table 3**  Click here for additional data file
Genes (17): ABHD5, AKIRIN1, CBX8, COPA, CPPED1, EVI5, KBTBD2, MOCS1, MYO9B, PARP8, PLK3, POGLUT2, RAB6B, RASA1, RBBP7, RIC1, TMEM169

Column: Table_3.XLS-Table_S2-Unnamed_108
Caption: modules were identified (Figures 2E,F). The eigengenes contained in each module was provided in **Supplementary Table 3**  Click here for additional data file
Genes (17): ARL9, ATE1, CLEC14A, DAZAP2, ENPP6, FAM162A, HEY2, LSP1, MLF1, PDGFRA, RGS14, SMAD1, SPSB4, STAG2, THEM4, TMEM50A, ZBTB25

Column: Table_3.XLS-Table_S2-Unnamed_109
Caption: modules were identified (Figures 2E,F). The eigengenes contained in each module was provided in **Supplementary Table 3**  Click here for additional data file
Genes (16): ACOT4, ACTR2, DUSP23, KCNK2, LRRC32, MBTD1, NRG2, PALD1, PFKL, PUM2, SLC7A4, SPECC1, TMEM201, TNFAIP6, TRPM4, WDSUB1

Column: Table_3.XLS-Table_S2-Unnamed_110
Caption: modules were identified (Figures 2E,F). The eigengenes contained in each module was provided in **Supplementary Table 3**  Click here for additional data file
Genes (15): ARHGEF10, ATP2B2, BICC1, DNAJB14, GTF2H3, IRF6, KIF16B, MFAP4, NOP16, PLXNA1, PRPF6, RRN3, SCML2, SGK1, TRPC6

Column: Table_3.XLS-Table_S2-Unnamed_111
Caption: modules were identified (Figures 2E,F). The eigengenes contained in each module was provided in **Supplementary Table 3**  Click here for additional data file
Genes (17): ACAA2, ACOX3, AGPAT1, APMAP, DUSP16, IL1B, JAG2, MAML3, MTHFD1L, NPR1, PLLP, PPM1D, PRICKLE1, RAB2A, RPS6KB2, SEH1L, TBCA

Column: Table_3.XLS-Table_S2-Unnamed_112
Caption: modules were identified (Figures 2E,F). The eigengenes contained in each module was provided in **Supplementary Table 3**  Click here for additional data file
Genes (17): AFAP1L2, C1QTNF1, CA9, CHRD, EDRF1, ELOVL5, JAKMIP3, LIF, LIMS1, MGST3, NDUFAF5, PAM16, PPM1H, SLCO2A1, SULT6B1, TRAPPC2, UBA5

Column: Table_3.XLS-Table_S2-Unnamed_113
Caption: modules were identified (Figures 2E,F). The eigengenes contained in each module was provided in **Supplementary Table 3**  Click here for additional data file
Genes (17): AMZ2, ASB1, ASIC1, CCR3, ECHDC2, HDAC10, INTS8, MRTFB, NELFE, PIK3R1, PPIH, RARB, RBBP6, SEC11C, SFXN2, VSTM4, XPO6

Column: Table_3.XLS-Table_S2-Unnamed_114
Caption: modules were identified (Figures 2E,F). The eigengenes contained in each module was provided in **Supplementary Table 3**  Click here for additional data file
Genes (17): AGT, ARPP19, CCNE2, COMMD8, COQ10A, GRHL1, KLHDC8B, MDH2, MED22, SAAL1, SLC2A10, SNX9, SREK1IP1, SRI, TENT4A, TJAP1, ZNF133

Column: Table_3.XLS-Table_S2-Unnamed_115
Caption: modules were identified (Figures 2E,F). The eigengenes contained in each module was provided in **Supplementary Table 3**  Click here for additional data file
Genes (16): ABCC8, ANKRD17, CRIP3, CS, EDA, EFL1, EIF3K, KAT8, LRRC47, NEURL3, OCEL1, PNPT1, PPWD1, RPL7A, SEC22B, TAF6L

Column: Table_3.XLS-Table_S2-Unnamed_116
Caption: modules were identified (Figures 2E,F). The eigengenes contained in each module was provided in **Supplementary Table 3**  Click here for additional data file
Genes (17): ABRACL, ARFGAP1, CNPY2, DLG3, KANSL1, LARP7, MTREX, NFATC4, NINJ1, PHKG2, PIGZ, PTEN, TENT5A, TMEM134, TTC38, YPEL3, ZNF235

Column: Table_3.XLS-Table_S2-Unnamed_117
Caption: modules were identified (Figures 2E,F). The eigengenes contained in each module was provided in **Supplementary Table 3**  Click here for additional data file
Genes (17): CCN2, CYP1A1, FEM1A, GET3, GNG2, HSPA2, MYO1B, NEMF, POC1A, RNF130, SF3B3, SLC1A2, SMDT1, STAT2, TAF5, THSD4, ZNF572

Column: Table_3.XLS-Table_S2-Unnamed_118
Caption: modules were identified (Figures 2E,F). The eigengenes contained in each module was provided in **Supplementary Table 3**  Click here for additional data file
Genes (17): AMDHD2, CNNM3, COMMD2, EIF3F, ERG28, FER, FYB1, KDM7A, LRRN2, MSI2, N4BP3, NDUFA6, OLFML3, PPP1R36, RPA1, SDE2, SLC25A25

Column: Table_3.XLS-Table_S2-Unnamed_119
Caption: modules were identified (Figures 2E,F). The eigengenes contained in each module was provided in **Supplementary Table 3**  Click here for additional data file
Genes (17): ARRDC1, CLASP2, EPCAM, HIBADH, HSPA13, ISG20L2, LTC4S, MKRN2, MYH7B, NT5DC1, PIK3C2A, PNPLA2, RPL26, SGSM3, SHISA5, SIAH1, WWTR1

Column: Table_3.XLS-Table_S2-Unnamed_120
Caption: modules were identified (Figures 2E,F). The eigengenes contained in each module was provided in **Supplementary Table 3**  Click here for additional data file
Genes (16): EHMT1, FAM53B, GTPBP8, LRRC14, LRRK1, MAP4K2, MAT2B, NOL3, PCGF6, SIN3B, SLC20A1, STK25, TAFA4, TNIK, TRUB2, WDPCP

Column: Table_3.XLS-Table_S2-Unnamed_121
Caption: modules were identified (Figures 2E,F). The eigengenes contained in each module was provided in **Supplementary Table 3**  Click here for additional data file
Genes (17): ADIPOR1, ANOS1, CIDEC, DIP2B, FASTKD3, FDFT1, FGF12, GPATCH2, MFSD2A, NDC1, NTN4, PALS1, RAB8B, SPTB, TFAM, WSB1, ZNF350

Column: Table_3.XLS-Table_S2-Unnamed_122
Caption: modules were identified (Figures 2E,F). The eigengenes contained in each module was provided in **Supplementary Table 3**  Click here for additional data file
Genes (16): ACAD9, ADPGK, DMRT2, DOK7, FUBP3, GLRX3, GPR180, GSPT1, HAT1, KHDRBS1, LDLRAP1, MYRIP, NCAPH2, NEIL2, NPNT, PLXNC1

Column: Table_3.XLS-Table_S2-Unnamed_123
Caption: modules were identified (Figures 2E,F). The eigengenes contained in each module was provided in **Supplementary Table 3**  Click here for additional data file
Genes (17): ARAF, C1QTNF6, CNPPD1, HK2, NDUFS6, NSL1, NTF3, PAQR6, PBDC1, PCK2, PRKCA, PTGS1, SLCO1A2, TRA2A, UBE2T, VEGFA, WIPF1

Column: Table_3.XLS-Table_S2-Unnamed_124
Caption: modules were identified (Figures 2E,F). The eigengenes contained in each module was provided in **Supplementary Table 3**  Click here for additional data file
Genes (17): AP2A2, CNTRL, CYB5A, CYP39A1, DBI, ECRG4, FAP, FDX2, GJA5, GLO1, GPN3, IL1RAP, PDXDC1, SAYSD1, SERINC5, TAMM41, WARS2

Column: Table_3.XLS-Table_S2-Unnamed_125
Caption: modules were identified (Figures 2E,F). The eigengenes contained in each module was provided in **Supplementary Table 3**  Click here for additional data file
Genes (17): CTBP2, DYRK3, FHL2, GATD1, HSPA9, KBTBD3, KIFC1, MEDAG, MYO19, PAAF1, PHKB, PSMB5, PTK2, SLC25A28, SLIT2, SUSD2, ZNF335

Column: Table_3.XLS-Table_S2-Unnamed_126
Caption: modules were identified (Figures 2E,F). The eigengenes contained in each module was provided in **Supplementary Table 3**  Click here for additional data file
Genes (17): CEP76, CFAP210, DTNA, EBF3, EHD4, GSPT2, MRPL35, NHLRC2, POFUT3, PPP6R3, PSMA7, PTK7, RAB7B, SMARCA5, ST3GAL5, TADA2B, TMEM107

Column: Table_3.XLS-Table_S2-Unnamed_127
Caption: modules were identified (Figures 2E,F). The eigengenes contained in each module was provided in **Supplementary Table 3**  Click here for additional data file
Genes (17): ARHGEF40, BCL9L, CMTM7, CREB1, LPAR1, MTUS2, PARP16, PDE7A, PFN4, PHF2, PROCR, REEP1, TM6SF1, TNS2, WDR48, ZBED5, ZER1

Column: Table_3.XLS-Table_S2-Unnamed_128
Caption: modules were identified (Figures 2E,F). The eigengenes contained in each module was provided in **Supplementary Table 3**  Click here for additional data file
Genes (17): AP2S1, AURKB, BLVRA, COA1, DNAJC2, ESD, KPNA3, LHX6, PPM1F, PRKRA, RANGAP1, RBM8A, SERBP1, TMEM184B, WIZ, ZNF512B, ZNF605

Column: Table_3.XLS-Table_S2-Unnamed_129
Caption: modules were identified (Figures 2E,F). The eigengenes contained in each module was provided in **Supplementary Table 3**  Click here for additional data file
Genes (17): AJUBA, COG4, COG5, CXCL10, HMBS, ITGA11, NEURL4, PIANP, PLEKHG1, PTPN18, RCC1, RMND1, RPL24, SIRAL2, SLC25A11, SYDE2, TYMS

Column: Table_3.XLS-Table_S2-Unnamed_130
Caption: modules were identified (Figures 2E,F). The eigengenes contained in each module was provided in **Supplementary Table 3**  Click here for additional data file
Genes (16): CCT7, DHX38, DNAI1, DVL1, GGPS1, PHF20, PLCD4, POP5, PRORP, PSEN1, RNF167, SMOX, SRP72, TUT7, ZFYVE19, ZNF502

Column: Table_3.XLS-Table_S2-Unnamed_131
Caption: modules were identified (Figures 2E,F). The eigengenes contained in each module was provided in **Supplementary Table 3**  Click here for additional data file
Genes (17): ADAM19, AGPAT5, ANKRD13B, BNIP2, CCDC22, ERI1, FUCA2, FYN, GGCT, HEXA, HOOK2, MCOLN1, MRPL37, NYNRIN, PPIL3, RPS24, TLE4

Column: Table_3.XLS-Table_S2-Unnamed_132
Caption: modules were identified (Figures 2E,F). The eigengenes contained in each module was provided in **Supplementary Table 3**  Click here for additional data file
Genes (16): ARK2C, BEAN1, DNAI4, DNM2, HAUS2, MIB2, MIGA2, PHF8, PRELID1, RABGEF1, RAD18, RFXANK, RNASE1, SARAF, TAGLN, UBE2L6

Column: Table_3.XLS-Table_S2-Unnamed_133
Caption: modules were identified (Figures 2E,F). The eigengenes contained in each module was provided in **Supplementary Table 3**  Click here for additional data file
Genes (17): ADGRA2, DAB1, FLOT1, GEMIN7, HNRNPA2B1, HPX, KRT80, MCU, NR1D1, POLR2J, QTMAN, RINL, SLC1A5, SMPDL3B, SRSF4, TPGS1, ZNF169

Column: Table_3.XLS-Table_S2-Unnamed_134
Caption: modules were identified (Figures 2E,F). The eigengenes contained in each module was provided in **Supplementary Table 3**  Click here for additional data file
Genes (17): CARS1, CASKIN2, EXOC5, F11, FILIP1L, FNDC1, GNA11, KIF23, LARP4B, MIPEP, OIP5, PBX3, SIRT2, TULP4, VCPKMT, VWA8, ZNF81

Column: Table_3.XLS-Table_S2-Unnamed_135
Caption: modules were identified (Figures 2E,F). The eigengenes contained in each module was provided in **Supplementary Table 3**  Click here for additional data file
Genes (17): ACHE, AP1S3, HFE, IL16, MAN1A2, MRPS2, NEDD4, NID1, PELI2, PLD2, PSAT1, RBBP4, SEMA4A, SGCA, SH3PXD2B, SMARCB1, TGM3

Column: Table_3.XLS-Table_S2-Unnamed_136
Caption: modules were identified (Figures 2E,F). The eigengenes contained in each module was provided in **Supplementary Table 3**  Click here for additional data file
Genes (17): APLP1, ARID2, CAPN8, CCDC71, CDC42SE2, DBNDD2, DNAJC11, EDC3, EIF3H, GPAT4, GSTO1, HSPA8, MAP3K5, RAPGEF2, SCAF11, TIMM13, WHRN

Column: Table_3.XLS-Table_S2-Unnamed_137
Caption: modules were identified (Figures 2E,F). The eigengenes contained in each module was provided in **Supplementary Table 3**  Click here for additional data file
Genes (17): CEP120, CHD6, CLEC16A, ENDOG, FASTK, MIA, NUP205, RBPJ, SFXN1, SLC17A9, SOD3, SRRM1, ST3GAL1, TLL1, TPSB2, UBE2D4, URB2

Column: Table_3.XLS-Table_S2-Unnamed_138
Caption: modules were identified (Figures 2E,F). The eigengenes contained in each module was provided in **Supplementary Table 3**  Click here for additional data file
Genes (17): ABHD11, AFG3L2, AKT1S1, BCAT2, CASP8AP2, CELF6, CSPP1, ELMO2, GATB, MACROH2A2, MCHR1, OARD1, PDE3B, PIGL, PNKP, TECR, TMEM43

Column: Table_3.XLS-Table_S2-Unnamed_139
Caption: modules were identified (Figures 2E,F). The eigengenes contained in each module was provided in **Supplementary Table 3**  Click here for additional data file
Genes (17): CDH5, FAM234B, FBLN7, HEXIM1, IFT57, LRIF1, LRRN1, PRDX1, SESTD1, SIX5, SLTM, SPICE1, SRM, ST6GAL1, TBKBP1, TMEM88, ZNF106

Column: Table_3.XLS-Table_S2-Unnamed_140
Caption: modules were identified (Figures 2E,F). The eigengenes contained in each module was provided in **Supplementary Table 3**  Click here for additional data file
Genes (17): AQR, CD300LG, CPAMD8, DOCK9, LZTR1, MLXIP, NR4A2, ORC6, PRPF3, PRPSAP2, SLC10A3, SLC38A12, STRN4, TBC1D24, TEP1, VCF1, ZNF274

Column: Table_3.XLS-Table_S2-Unnamed_141
Caption: modules were identified (Figures 2E,F). The eigengenes contained in each module was provided in **Supplementary Table 3**  Click here for additional data file
Genes (17): ABCA3, BGLAP, CYP27A1, DBN1, EAF2, FOXK2, FXR2, HMGN5, HNRNPD, NOSIP, NUP88, RARG, REXO2, SEPTIN7, VPS33A, XRCC5, ZDHHC21

Column: Table_3.XLS-Table_S2-Unnamed_142
Caption: modules were identified (Figures 2E,F). The eigengenes contained in each module was provided in **Supplementary Table 3**  Click here for additional data file
Genes (17): CD79A, CLIC4, COL4A6, FAM219B, GEM, KDM5C, MYSM1, PODXL, PRR12, RBM27, ROM1, SEC23A, TESK1, TSR1, UNC119, WDR83OS, WHR1

Column: Table_3.XLS-Table_S2-Unnamed_143
Caption: modules were identified (Figures 2E,F). The eigengenes contained in each module was provided in **Supplementary Table 3**  Click here for additional data file
Genes (17): ACYP1, AIMP1, DAG1, ERCC5, ETAA1, HACL1, ITGA8, LIMS2, MARK1, MGAT4B, NIBAN1, RSPH3, SLC25A4, STX12, UXS1, VCP, ZNF276

Column: Table_3.XLS-Table_S2-Unnamed_144
Caption: modules were identified (Figures 2E,F). The eigengenes contained in each module was provided in **Supplementary Table 3**  Click here for additional data file
Genes (16): ASB7, CAP1, CCT3, DDX28, DPY19L3, G3BP2, KCNH4, LITAF, NRIP2, PDIA6, PTK2B, RNF123, RPL35A, SAMD4B, SORL1, TM4SF5

Column: Table_3.XLS-Table_S2-Unnamed_145
Caption: modules were identified (Figures 2E,F). The eigengenes contained in each module was provided in **Supplementary Table 3**  Click here for additional data file
Genes (17): CARD11, CEND1, COLEC12, KLHL42, MPRIP, NOC4L, NOCT, PPT1, PTPA, RRAS2, SLC51B, SMIM12, SNX13, TSNARE1, VPS36, VWA7, ZHX1

Column: Table_3.XLS-Table_S2-Unnamed_146
Caption: modules were identified (Figures 2E,F). The eigengenes contained in each module was provided in **Supplementary Table 3**  Click here for additional data file
Genes (17): AP3M2, BLOC1S1, CKS2, DIDO1, DPYSL3, GALNT16, HNRNPH3, KATNBL1, LYNX1, MBNL3, MDK, MTMR4, NFATC3, NOP2, RUBCNL, SCP2, SPG7

Column: Table_3.XLS-Table_S2-Unnamed_147
Caption: modules were identified (Figures 2E,F). The eigengenes contained in each module was provided in **Supplementary Table 3**  Click here for additional data file
Genes (16): ADAM15, ANTXR1, ATP1A1, COL16A1, EIF2AK4, GLRX5, GYPC, MTPAP, PDE4A, PTGR2, SMAGP, SRD5A1, SRPRA, SYNGR1, WIPI2, ZNF354A

Column: Table_3.XLS-Table_S2-Unnamed_148
Caption: modules were identified (Figures 2E,F). The eigengenes contained in each module was provided in **Supplementary Table 3**  Click here for additional data file
Genes (17): ANKRD46, ARHGEF26, ATAD2, COL15A1, DCAKD, DDX39B, ERO1A, LIMCH1, MLLT3, MPI, NDUFS8, ORAI1, REXO5, SELENOI, SLC25A13, SLF2, WDR55

Column: Table_3.XLS-Table_S2-Unnamed_149
Caption: modules were identified (Figures 2E,F). The eigengenes contained in each module was provided in **Supplementary Table 3**  Click here for additional data file
Genes (17): AGTPBP1, BOLA1, CD38, CEP83, CMAS, COPS8, DDR1, GCGR, LLPH, MAP4, MTMR12, NAPEPLD, RB1, RPL9, TCF25, TNIP2, WTIP

Column: Table_3.XLS-Table_S2-Unnamed_150
Caption: modules were identified (Figures 2E,F). The eigengenes contained in each module was provided in **Supplementary Table 3**  Click here for additional data file
Genes (17): CDK5RAP3, CDS2, COL5A3, CREBRF, DIPK2A, HACD3, HPN, KDM1B, MAPK6, PRDM5, RICTOR, ROR1, SLC46A2, TIMP2, TMEM50B, VAV2, VMA22

Column: Table_3.XLS-Table_S2-Unnamed_151
Caption: modules were identified (Figures 2E,F). The eigengenes contained in each module was provided in **Supplementary Table 3**  Click here for additional data file
Genes (17): ADAM12, CYC1, FAM120C, FAM78A, FNTB, MPP2, NSD2, NUP85, PHKA2, PKN3, RPL5, SLC30A1, SRSF7, SUCLG1, TBC1D1, TBC1D22B, ZFAND4

Column: Table_3.XLS-Table_S2-Unnamed_152
Caption: modules were identified (Figures 2E,F). The eigengenes contained in each module was provided in **Supplementary Table 3**  Click here for additional data file
Genes (17): CLPB, COG1, COPS9, CSNK2A2, DIPK1A, DMXL1, FLII, GAS2L1, HYOU1, MBNL1, MLF2, MPHOSPH8, NDUFB6, PLBD1, PTGFRN, STAB1, ZFC3H1

Column: Table_3.XLS-Table_S2-Unnamed_153
Caption: modules were identified (Figures 2E,F). The eigengenes contained in each module was provided in **Supplementary Table 3**  Click here for additional data file
Genes (16): ARGLU1, EDN1, EXOSC1, FRMD8, LEPROT, PACRG, PLXNB2, PRPF4, RALGAPA1, RO60, RPL18A, SNAPIN, SNX25, TMEM220, ZDHHC20, ZZEF1

Column: Table_3.XLS-Table_S2-Unnamed_154
Caption: modules were identified (Figures 2E,F). The eigengenes contained in each module was provided in **Supplementary Table 3**  Click here for additional data file
Genes (17): ADSS2, ALDH1A1, HCRTR1, ING3, LAMTOR5, LARS1, LIPT1, LOXL2, NDUFA1, RPL32, RPS5, SASH3, SFMBT1, SPATS2, TBC1D15, TUBD1, ZNF283

Column: Table_3.XLS-Table_S2-Unnamed_155
Caption: modules were identified (Figures 2E,F). The eigengenes contained in each module was provided in **Supplementary Table 3**  Click here for additional data file
Genes (17): CD14, CLPTM1L, DEK, DHCR24, DHCR7, ENTPD4, FECH, FMR1, MYL12A, NASP, NUDT9, OSR1, PAG1, PSMD13, TMEM184C, TSN, UBP1

Column: Table_3.XLS-Table_S2-Unnamed_156
Caption: modules were identified (Figures 2E,F). The eigengenes contained in each module was provided in **Supplementary Table 3**  Click here for additional data file
Genes (17): ARAP1, CD99, CDK9, DTX4, EPHA3, GGA3, IDH3A, JARID2, KXD1, MAP10, NOC3L, PDPR, RABEP2, RPS27A, TAF2, VRK1, WDR73

Column: Table_3.XLS-Table_S2-Unnamed_157
Caption: modules were identified (Figures 2E,F). The eigengenes contained in each module was provided in **Supplementary Table 3**  Click here for additional data file
Genes (17): CCDC38, CCNE1, CD34, CNRIP1, FBXW11, MID1IP1, NDUFB7, RRM1, SERPINA5, SOX13, SPTLC3, SRSF11, TAGLN2, TMC7, TMCC1, UBA6, VMA21

Column: Table_3.XLS-Table_S2-Unnamed_158
Caption: modules were identified (Figures 2E,F). The eigengenes contained in each module was provided in **Supplementary Table 3**  Click here for additional data file
Genes (16): AK1, ALDOA, ATR, CAPZA2, GRAMD1B, HOXA2, LVRN, MITF, NAA15, PHF20L1, PNO1, RIOX2, ST7L, TDP1, UBA3, ZNF438

Column: Table_3.XLS-Table_S2-Unnamed_159
Caption: modules were identified (Figures 2E,F). The eigengenes contained in each module was provided in **Supplementary Table 3**  Click here for additional data file
Genes (16): ATP5IF1, CHMP4C, CILK1, COMTD1, HOXA3, IDI1, MED13, PIK3IP1, PTER, RAD17, RNF168, SCYL1, THOC6, TIMM44, TMEM26, ZKSCAN8

Column: Table_3.XLS-Table_S2-Unnamed_160
Caption: modules were identified (Figures 2E,F). The eigengenes contained in each module was provided in **Supplementary Table 3**  Click here for additional data file
Genes (16): ABHD12, CCDC68, CEP192, GAMT, GATD3, GLMP, GNAT2, KCNT2, KDM4A, MRPL13, NDUFV2, RALGPS2, RSL1D1, STIP1, SUPT20H, TLE3

Column: Table_3.XLS-Table_S2-Unnamed_161
Caption: modules were identified (Figures 2E,F). The eigengenes contained in each module was provided in **Supplementary Table 3**  Click here for additional data file
Genes (15): ANGPTL1, ATAT1, CPOX, FBXO11, FOSB, FOXO4, HSPA4, NDUFAB1, POC5, PPP1R12A, PRP4K, RGMB, RPS10, TAF1A, THAP4

Column: Table_3.XLS-Table_S2-Unnamed_162
Caption: modules were identified (Figures 2E,F). The eigengenes contained in each module was provided in **Supplementary Table 3**  Click here for additional data file
Genes (14): ARL6IP6, B4GALT2, CCT6A, EML1, ERGIC1, FCGR3A, GPI, GYG2, NFS1, OXNAD1, PNPLA4, PTCD2, RFC5, UBE2D2

Column: Table_3.XLS-Table_S2-Unnamed_163
Caption: modules were identified (Figures 2E,F). The eigengenes contained in each module was provided in **Supplementary Table 3**  Click here for additional data file
Genes (15): CCL14, CLYBL, DMPK, EMP2, GOPC, HMMR, IFT43, IGDCC4, IL20RB, MINK1, OXSM, PLCG2, TNKS, TOR2A, ZNF317

Column: Table_3.XLS-Table_S2-Unnamed_164
Caption: modules were identified (Figures 2E,F). The eigengenes contained in each module was provided in **Supplementary Table 3**  Click here for additional data file
Genes (15): ACOT13, ATG2A, ATP5PB, B3GALNT2, BIRC5, CDK2AP2, CHRNE, DTX2, FN1, GIT1, NTNG2, PKD2L1, PPP1R3C, SERPING1, UBXN8

Column: Table_3.XLS-Table_S2-Unnamed_165
Caption: modules were identified (Figures 2E,F). The eigengenes contained in each module was provided in **Supplementary Table 3**  Click here for additional data file
Genes (14): AHSP, CCDC80, CDKN1A, CTCF, GEMIN5, HPD, IL11RA, METTL8, NRGN, PCM1, PFKFB2, TMEM141, TMEM143, ZDHHC23
